Source: Rummagene, which extracts columns of genes from supplementary tables. Genes are given as human symbols even where the study used another organism, and not in the table's order.

Genes (10): SMCHD1, LRIF1, AP1M1, NELFCD, HEATR5B, YPEL3, GAPDH, PABIR1, UBE2N, AP1G1
Column: ppat.1012344.s011.xlsx-Sheet1-S4_Table_Primers_used_for_qPCR

Paper: PMC11257396
